Paper: PMC10069004 (part 1 of 2)
Gene lists read by software from the paper's tables and supplementary files (Rummagene). Names were converted to human gene symbols, whatever the organism studied; row order is not kept.

Column: sj-xlsx-1-bbi-10.1177_11779322231161918.xlsx-Supplementary_table_3-Supplementary_table_3
Caption: sj-xlsx-1-bbi-10.1177_11779322231161918 – Supplemental material for miR-6087 Might Regulate Cell Cycle–Related mRNAs During Cardiomyogenesis of hESCs  Click here for additional data file
Genes (1626): A2M, ABCA12, ABCA5, ABCA8, ABCB4, ABCC3, ABCC9, ABCD1, ABCG2, ABCG5, ABHD8, ABI3BP, ABLIM1, ABLIM3, ABRA, ACAA1, ACACB, ACADS, ACAN, ACKR2, ACKR3, ACOT1, ACOT11, ACOT2, ACSL1, ACTC1, ACTN2, ADAMTS15, ADAMTS18, ADAMTS2, ADAMTSL4, ADCY10, ADCY6, ADCY9, ADD2, ADGRA2, ADGRF5, ADGRG1, ADH4, ADHFE1, ADORA1, ADORA2A, ADPRHL1, ADRA1D, ADRA2B, AFAP1L1, AFAP1L2, AFF3, AFP, AGT, AGTR1, AGXT, AHDC1, AHNAK2, AHSG, AJM1, AK1, AKAP6, AKAP7, AKR1B15, AKR1C1, AKR1C2, AKR1C4, ALB, ALDH8A1, ALDOA, ALDOB, ALKAL1, ALKBH5, ALLC, ALPI, ALPK1, ALPK2, ALPK3, ALPP, ALS2CL, ALX1, ALX3, ALX4, AMBP, AMPD2, AMY2B, AMZ1, ANGPT1, ANGPT2, ANGPTL3, ANGPTL4, ANGPTL8, ANKRD33, ANKRD34A, ANKRD37, ANKRD6, ANKRD63, ANKRD65, ANKRD9, ANO3, ANXA1, ANXA6, ANXA8, AOC1, APOA4, APOA5, APOB, APOBEC2, APOC3, APOH, AQP1, AQP7, ARC, AREG, ARG1, ARHGAP29, ARHGAP31, ARHGAP6, ARHGEF17, ARHGEF37, ARID5B, ARK2C, ARPC1B, ARSA, ART3, ASAH1, ASB10, ASB11, ASB4, ASB8, ASGR1, ASGR2, ASIC3, ASIP, ASPDH, ASPNAT, ASXL1, ATF3, ATOSB, ATP13A4, ATP13A5, ATP1A1, ATP1A4, ATP1B1, ATP1B4, ATP2A2, ATP2B2, ATP2B4, ATP5F1D, ATXN1, B3GALT2, B3GNT8, B4GALNT2, BAD, BAG3, BAMBI, BARX2, BBOF1, BBS5, BCAM, BCO2, BCORL1, BHLHE40, BHMT, BICD1, BIRC3, BLNK, BMF, BMP2, BMP5, BMP7, BNC1, BNIP5, BORCS6, BTLA, BTN3A2, C11orf21, C16orf86, C1QTNF1, C1QTNF6, C1orf162, C22orf23, C2CD2L, C3orf85, C8A, C8B, C8orf89, C9orf50, CA3, CA5A, CA7, CACNA1D, CACNA1G, CACNB2, CACNG6, CALCOCO1, CALY, CAMK2A, CAMK2B, CAMK2D, CAND2, CAP2, CAPN3, CAPS, CARD14, CASKIN1, CASP4, CASQ1, CATSPERG, CATSPERT, CAV1, CAV2, CAV3, CAVIN1, CAVIN2, CBX4, CBX6, CBX8, CCBE1, CCDC107, CCDC141, CCDC158, CCDC183, CCDC187, CCDC42, CCDC60, CCDC69, CCDC80, CCDC85A, CCDC9B, CCNB3, CCR10, CCR7, CCSER1, CD14, CD160, CD163L1, CD22, CD244, CD247, CD248, CD27, CD37, CD80, CDH10, CDH16, CDH17, CDH19, CDHR2, CDK15, CDK20, CDKL2, CDKN1A, CDKN1C, CDKN2C, CEBPA, CEBPD, CELA2A, CES2, CES4A, CETP, CFAP221, CFAP53, CFAP70, CFAP74, CFL2, CFLAR, CGA, CGB3, CGB7, CGB8, CHPF, CHRD, CHRM1, CHRM2, CHRNG, CIC, CIDEC, CILP, CIMAP1B, CIMAP1C, CISH, CITED2, CITED4, CKM, CKMT2, CLCNKA, CLCNKB, CLDN4, CLEC2B, CLGN, CLIC3, CLIC5, CLIP4, CLRN3, CLTB, CMYA5, CNN1, CNTN4, CNTN5, CNTN6, COBLL1, COL12A1, COL1A1, COL22A1, COL3A1, COL5A2, COL6A3, COL7A1, COL8A1, COLQ, COMMD3, COPZ2, CORIN, CORO6, COX4I2, COX6A2, COX7A1, COXFA4L2, CPA1, CPA4, CPB2, CPED1, CPM, CPN2, CPNE5, CPXM1, CRAT, CRB1, CRB2, CREG2, CREM, CRHBP, CRIP1, CRIP2, CRISPLD2, CRTC3, CRYAB, CRYL1, CSDC2, CSF1, CSF1R, CSF3R, CSGALNACT1, CSPG4, CSRP3, CST3, CTF1, CTHRC1, CTNNA3, CTSB, CXCL11, CXCL14, CXCL17, CXCR6, CXorf58, CYFIP2, CYP19A1, CYP1A1, CYP1A2, CYP26B1, CYP2A7, CYP46A1, CYP4B1, CYP8B1, CYSLTR2, DAAM2, DACT3, DAPL1, DBP, DCAF4L1, DCAF6, DCHS1, DCLK2, DCN, DCST1, DCT, DDN, DDO, DEPP1, DES, DGAT2, DHRS7C, DHRS9, DIO1, DKK2, DKK3, DLK1, DLK2, DLX1, DLX2, DMGDH, DMPK, DMRT3, DMRTC1, DNAJA4, DNAJB2, DNAJC5G, DNAJC6, DNHD1, DOK4, DOK7, DOT1L, DPF3, DPP7, DPYD, DPYSL3, DRD1, DSC1, DSC3, DSG4, DSP, DUOX2, DUOXA2, DUSP26, DUSP9, EDA2R, EDN2, EDNRA, EEF1A2, EFNA1, EGLN1, EGR3, EHBP1L1, ELF4, EMC6, EMILIN1, EMILIN2, EMP1, EMP2, EMX2, EN1, ENDOG, ENDOU, ENG, ENO3, ENOX1, ENPEP, ENPP7, ENTREP1, EOLA1, EPB41L3, EPHA3, EPM2AIP1, EPS8L3, ERVFRD-1, ERVV-1, ERVV-2, ESM1, ESPNL, ESR1, ESRRB, ESRRG, ETFB, EVA1A, EVX2, EXOC3L4, F11, FABP3, FAM110A, FAM13C, FAM161B, FAM167A, FAM174A, FAM228A, FAM50B, FAM78A, FBRS, FBXL15, FBXL17, FBXO32, FBXO4, FBXO40, FBXW5, FEZ1, FFAR1, FGA, FGB, FGF1, FGF16, FGF18, FGF23, FGF5, FGF7, FGF9, FGG, FGL1, FGL2, FHIP2B, FHL2, FHOD3, FIGNL2, FILIP1, FILIP1L, FITM2, FLNC, FMO1, FMO2, FMO3, FOS, FOSB, FOSL1, FOSL2, FOXD1, FOXK1, FOXN1, FOXO1, FOXO6, FOXP2, FOXP4, FPGT-TNNI3K, FRMD3, FRMD4B, FRMD5, FRMPD1, FRMPD4, FRS3, FSCN2, FSD2, FTCD, FURIN, FUT6, FXYD1, FYB1, FZD1, G0S2, G6PC1, GAB2, GABRP, GADD45A, GADL1, GAMT, GAS1, GAS2L1, GATA3, GATA4, GATA5, GATA6, GBE1, GBP1, GBP2, GBP3, GBP6, GCGR, GCK, GCM1, GDF5, GDF7, GDNF, GDPD5, GET4, GFRA1, GGT5, GHR, GHRH, GIPR, GJA3, GJA5, GJB6, GJD2, GLIPR1L2, GLIS3, GLTPD2, GNG5, GNGT1, GNRH2, GOLGA8A, GP1BA, GPAT3, GPBAR1, GPC5, GPER1, GPR132, GPR142, GPR146, GPR155, GPR157, GPR17, GPR35, GPR87, GPRASP1, GPRC5A, GPSM1, GPT, GRAMD1B, GREP1, GRIA1, GRIA4, GRIN2A, GRK4, GSN, GSTA1, GSTM2, GSTM3, GUCA1B, GUCY1A1, GUCY1A2, GUCY1B1, GUCY2C, GXYLT2, H1-0, H1-7, H2AC6, H2BC11, H2BC18, H2BC21, H2BC5, H2BC6, H2BC8, H3C6, H4C16, H4C8, H6PD, HAMP, HAND2, HAPLN2, HAS1, HAVCR1, HAVCR2, HBD, HCAR2, HCAR3, HCN4, HDAC9, HECA, HEG1, HERC1, HERC3, HES1, HES2, HES4, HESX1, HGD, HGFAC, HHATL, HHLA2, HIC1, HIF3A, HIPK3, HIVEP2, HIVEP3, HK1, HKDC1, HLF, HMGCLL1, HOXA10, HOXA13, HOXA5, HOXA7, HOXA9, HOXB2, HOXB3, HOXB4, HOXB5, HOXB6, HOXB7, HOXB8, HOXB9, HOXC4, HOXC6, HOXC8, HOXC9, HOXD3, HOXD4, HOXD9, HPCAL1, HPSE2, HR, HRC, HSD17B13, HSD17B2, HSD3B1, HSFX2, HSPB2, HSPB3, HSPB6, HSPB7, HSPB8, HSPG2, HTR4, HTRA3, IAPP, IBTK, ID2, IDH2, IDS, IER5L, IFI44L, IFI6, IFIT1, IFIT3, IFNGR2, IGF2, IGFALS, IGFBP1, IGFBP3, IGFBP5, IGFBP7, IGFL2, IGSF23, IKZF2, IL11RA, IL17B, IL17D, IL17REL, IL18R1, IL1R1, IL22RA1, IL2RG, IL32, IL33, IL36G, IL36RN, IL4R, IL5RA, IL6ST, IL7, ILDR2, IMPG1, INAFM2, INHA, INPP4B, INPP5A, INPP5J, INSC, IP6K3, IQCJ-SCHIP1, IRF2BP2, IRS1, IRX4, IRX6, ISM1, ITGA2, ITGB3, ITGB6, ITIH1, ITIH2, ITIH3, ITLN1, ITPRID2, IYD, IZUMO4, JAG2, JAML, JPH2, JUNB, JUND, JUP, KANK4, KAT2B, KAZALD1, KBTBD12, KBTBD13, KCNA4, KCNA5, KCNA7, KCND3, KCNE1, KCNE4, KCNH2, KCNH7, KCNIP2, KCNIP4, KCNJ12, KCNJ14, KCNJ3, KCNJ4, KCNJ8, KCNMA1, KCNN4, KCNQ1, KCTD12, KCTD16, KDM4B, KDM6B, KIF26B, KIFAP3, KIFC3, KISS1, KLF9, KLHDC1, KLHDC8B, KLHL14, KLHL30, KLHL31, KLHL35, KLHL38, KLHL40, KLHL41, KNG1, KRABD2, KREMEN1, KRT17, KRT81, KRT86, LAMA4, LAMB2, LAMB3, LAPTM5, LBH, LCAT, LCN1, LCN12, LDB3, LEAP2, LGALS14, LGALS3, LGALS9, LGI4, LGSN, LHB, LHFPL6, LHX2, LIMCH1, LIMS2, LIN37, LIN7B, LIPC, LIPH, LIX1L, LMF1, LMF2, LMNA, LMO7, LMOD1, LMOD2, LMOD3, LMTK1, LMX1A, LNPEP, LOC102723475, LOC102724428, LOC128125822, LOC728743, LONRF2, LOXL4, LPA, LPL, LRATD1, LRFN1, LRMDA, LRP10, LRP11, LRP1B, LRRC10, LRRC14B, LRRC17, LRRC32, LRRC39, LRRC4B, LRRC66, LRRN3, LRRN4CL, LRRTM3, LRTM3, LSMEM2, LTBP3, LTBR, LUM, LURAP1L, LVRN, LY6K, LYST, MAB21L2, MAB21L4, MACC1, MAEL, MAFK, MAG, MAGEH1, MAGIX, MAP2, MAP3K20, MAP6D1, MAP7D1, MAPK4, MAPKBP1, MAPRE3, MARCHF3, MASP1, MAST4, MATCAP2, MATN1, MB, MBL2, MBNL2, MCC, MCHR1, MEF2A, MEF2D, MEGF9, MEIOSIN, MEIS2, MEP1A, METTL24, MGARP, MGAT3, MGLL, MGP, MIB2, MITF, MLIP, MLLT3, MMP1, MMRN1, MMRN2, MPPE1, MRAS, MROH2A, MROH7, MROH8, MS4A10, MSANTD1, MSLN, MSRB3, MST1, MSTN, MSX2, MTNR1B, MTR, MTSS1, MTSS2, MTURN, MTUS1, MTUS2, MUC13, MUC15, MUC16, MXD1, MXI1, MXRA7, MXRA8, MYADML2, MYBPC3, MYBPHL, MYH13, MYH2, MYH4, MYH6, MYH7, MYH7B, MYL2, MYL7, MYLK3, MYO18A, MYO18B, MYO7B, MYOG, MYOM1, MYOM2, MYOZ2, MYPN, MYRF, MYZAP, NAAA, NCALD, NCAM1, NCCRP1, NCKAP5L, NCOA6, NDRG1, NDRG2, NDUFAF3, NDUFS7, NEBL, NECAB3, NECTIN4, NEDD9, NELL1, NEURL1, NEURL1B, NEUROG2, NEXN, NFATC2, NFIC, NHLRC4, NID2, NIM1K, NINJ2, NIPSNAP3B, NKX2-1, NKX2-5, NKX3-2, NLRC4, NLRP3, NMNAT3, NNT, NOCT, NOG, NOL3, NOX1, NOXA1, NPFFR2, NPIPB2, NPNT, NPPA, NPPB, NPR3, NPY2R, NR0B1, NR0B2, NR1H4, NR2F1, NR2F2, NR4A3, NRIP1, NRK, NRP1, NRP2, NTN3, NTRK2, NUPR1, NWD1, NXPE2, NXPH1, NXPH4, OBSCN, OBSL1, ODAM, ODAPH, OLR1, OPN4, ORAI3, ORM1, OSBPL5, OSR1, OSTN, OTOGL, P2RX1, P2RY2, P2RY4, P2RY6, PAEP, PAG1, PALLD, PALMD, PAPPA2, PARM1, PARP3, PAX8, PCARE, PCDHGB4, PCGF5, PCK1, PCP2, PDE1A, PDE4C, PDE4D, PDE7B, PDGFB, PDGFC, PDGFD, PDK1, PDK4, PDLIM3, PDLIM5, PDXP, PDZRN3, PDZRN4, PEAR1, PEBP4, PER1, PERM1, PEX6, PFKP, PGCKA1, PGM5, PHACTR3, PHEX, PHLDA3, PHLDB3, PHYHIPL, PIK3IP1, PIP5K1B, PITPNM2, PITX3, PIWIL4, PKD1, PKD1L1, PKHD1L1, PKP2, PLA2G4C, PLAAT1, PLAC8, PLAT, PLAU, PLCL1, PLD1, PLEKHA2, PLEKHA7, PLG, PLGLB1, PLN, PLPP7, PLXNA4, PLXND1, PMP22, PNMT, PNPLA7, POF1B, POFUT4, POLN, POPDC1, POPDC2, POPDC3, POSTN, PPARG, PPEF2, PPFIA4, PPIL6, PPP1R12B, PPP1R13B, PPP1R13L, PPP1R14C, PPP1R16A, PPP1R1A, PPP1R3A, PPP1R3C, PPP1R3E, PPP1R3F, PPP1R3G, PPP1R9B, PPP2R5B, PRDM12, PRDM16, PRDM6, PRICKLE4, PRKACA, PRKCH, PRKN, PROB1, PROX1, PRR15, PRR32, PRRT2, PRRT4, PRSS22, PRSS27, PTGDR2, PTGES, PTP4A1, PTPRB, PTPRD, PTPRE, PTPRH, PTPRM, PVALEF, PWWP2B, PWWP3B, PXDC1, PYGB, PYGM, PYGO1, PYROXD2, RAB11FIP3, RAB33A, RAB40B, RAB5IF, RAB7B, RABGAP1L, RAD9B, RAI1, RALYL, RAMP1, RARA, RASD1, RASL10A, RASSF4, RASSF5, RAX, RBM20, RBM24, RBM38, RBMS3, RBP4, RCAN1, RCAN2, RD3L, REC114, REEP1, REEP6, RELN, REN, RETREG1, REV3L, RGS1, RGS13, RGS16, RGS3, RGS4, RHCE, RHOBTB2, RHOBTB3, RHOC, RILPL1, RIMBP2, RIMKLA, RIN2, RIN3, RNASEL, RNF103-CHMP3, RNF150, RNF207, RNF208, RNF222, RNF223, RNF43, RNH1, ROBO2, ROBO4, RRAD, RRAGD, RS1, RSPO1, RTL1, RTL8C, RTL9, RTN4RL1, RUNX1, RUSC2, RYR2, S100A2, S100A6, S100A9, S100P, S1PR1, SAMD4A, SAMTOR, SBK2, SCAND1, SCART1, SCD5, SCIN, SCMH1, SCML1, SCN2B, SCNN1D, SCRG1, SCUBE3, SDCBP2, SDR9C7, SELPLG, SEMA3B, SEMA3C, SEMA5A, SEMA6C, SEPTIN5, SERPINA1, SERPINA4, SERPINB2, SERPINC1, SERPIND1, SERTAD2, SETD7, SFN, SFRP4, SFTPA2, SFXN3, SGCA, SGCD, SGCG, SGIP1, SGMS2, SGPP2, SH3BGR, SH3BP5, SH3PXD2A, SH3TC1, SHD, SHH, SIDT1, SIGLEC6, SIK1, SIL1, SIPA1L2, SIRPA, SKAP1, SLAIN1, SLC10A1, SLC11A1, SLC13A2, SLC13A5, SLC16A14, SLC16A3, SLC16A4, SLC16A6, SLC17A2, SLC17A4, SLC18A3, SLC1A3, SLC20A2, SLC22A10, SLC22A11, SLC22A17, SLC22A4, SLC22A5, SLC22A7, SLC22A9, SLC25A34, SLC25A4, SLC25A47, SLC26A11, SLC26A3, SLC26A4, SLC26A9, SLC28A1, SLC28A3, SLC29A4, SLC2A1, SLC2A2, SLC2A4, SLC2A5, SLC2A7, SLC2A9, SLC30A10, SLC30A3, SLC30A4, SLC34A3, SLC36A2, SLC38A3, SLC39A2, SLC40A1, SLC4A4, SLC51B, SLC5A1, SLC5A7, SLC67A1, SLC6A13, SLC6A16, SLC6A17, SLC6A2, SLC6A4, SLC7A4, SLC8A1, SLCO2B1, SLCO6A1, SLFN11, SLFN5, SLIT3, SLN, SMAD6, SMAD7, SMAD9, SMARCD3, SMCO1, SMIM1, SMIM10, SMOC2, SMPD1, SMPX, SMTN, SMTNL2, SNAP25, SNORC, SNTA1, SOBP, SORBS2, SORCS3, SOSTDC1, SOWAHA, SOX6, SOX9, SPACA6, SPAG4, SPATA18, SPATA20, SPATA25, SPATA4, SPEG, SPHK1, SPINK1, SPMIP2, SPSB3, SPTA1, SQOR, SRL, SRPX2, SRXN1, SST, ST3GAL1, ST3GAL6, ST6GALNAC4, ST6GALNAC6, STAB1, STAC3, STARD10, STBD1, STC2, STING1, STOX2, STRC, STX11, STYXL2, SUCNR1, SUGCT, SULT1A1, SULT1A2, SULT1B1, SULT1C4, SULT1E1, SULT2A1, SUSD6, SYCP2L, SYNGR1, SYNGR2, SYNM, SYNPO, SYNPO2, SYNPO2L, SYPL2, SYT10, SYT15B, SYTL3, SYTL4, TACSTD2, TAFA1, TANC1, TANC2, TBC1D10C, TBC1D9, TBKBP1, TBX10, TBX18, TBX2, TBX20, TBX21, TBX5, TCAP, TCF21, TCIRG1, TECRL, TET2, TEX35, TF, TFAP2B, TFEB, TFEC, TGFB1, TGFB2, TGFBI, TGM2, TH, THBD, THRA, THSD7A, TIFA, TIMP3, TINAGL1, TINCR, TIPARP, TLCD4, TLE2, TM4SF1, TM4SF4, TMEM106C, TMEM117, TMEM119, TMEM121, TMEM132A, TMEM156, TMEM163, TMEM176A, TMEM176B, TMEM184A, TMEM200C, TMEM235, TMEM236, TMEM269, TMEM38A, TMEM40, TMEM65, TMEM71, TMEM86B, TMOD1, TMPRSS6, TMT1A, TMX4, TNFRSF19, TNFSF10, TNFSF13B, TNFSF15, TNNI1, TNNI2, TNNI3, TNNI3K, TNNT2, TNNT3, TNRC18, TOM1, TOM1L2, TOX, TP53INP2, TP53TG5, TP63, TPM1, TPO, TPPP, TPPP2, TPPP3, TRADD, TRANK1, TRDN, TREH, TREM1, TRH, TRIB1, TRIM29, TRIM54, TRIM55, TRIM63, TRIM69, TRIM8, TRPC3, TRPM4, TRPM5, TSC22D3, TSC22D4, TSHZ1, TSHZ2, TSPAN15, TSPAN9, TSSK3, TTC28, TTC3, TTC36, TTLL3, TTN, TTR, TXLNB, TXNDC5, TXNIP, TYMP, UBA7, UBAP1L, UBE2QL1, UCN, UCP3, UGP2, UGT1A1, UGT1A6, UGT2B4, ULBP2, UNC45B, UNC5B, UNC5C, UPB1, UPP2, UQCRC2, USP2, USP28, USP35, UTS2R, VAMP2, VAMP5, VASH1, VCAM1, VCL, VEGFA, VEGFC, VEGFD, VGLL1, VIM, VIT, VLDLR, VSIR, VSNL1, VSTM2L, VSTM4, VTN, VWC2, WBP1, WDR13, WDR31, WDR81, WDR97, WFDC1, WNK2, WNT10A, WNT11, WNT2, WNT6, WT1, XAGE2, XCR1, XIRP1, XIRP2, YAF2, YIPF7, YJEFN3, YPEL2, ZBTB20, ZBTB47, ZC3HAV1L, ZCCHC24, ZDHHC11B, ZEB1, ZFHX3, ZFP36L1, ZFPM1, ZFPM2, ZG16, ZHX1, ZIC4, ZMIZ1, ZNF213, ZNF25, ZNF280D, ZNF316, ZNF366, ZNF385A, ZNF438, ZNF467, ZNF469, ZNF474, ZNF483, ZNF503, ZNF521, ZNF536, ZNF540, ZNF556, ZNF584, ZNF596, ZNF703, ZNF704, ZNF750, ZNF770, ZNF843, ZNF853, ZNF862, ZNF865

Column: sj-xlsx-1-bbi-10.1177_11779322231161918.xlsx-Supplementary_table_3-Unnamed_6
Caption: sj-xlsx-1-bbi-10.1177_11779322231161918 – Supplemental material for miR-6087 Might Regulate Cell Cycle–Related mRNAs During Cardiomyogenesis of hESCs  Click here for additional data file
Genes (979): AADACL3, AARD, ABCA10, ABCA4, ABCA9, ABCB11, ABCC6, ABCC8, ABCD2, ABCG8, ABHD12B, ABHD14A, ABHD17A, ABTB1, ABTB2, ACADL, ACKR1, ACKR5, ACMSD, ACP3, ACSL5, ACTA1, ACTA2, ACTG2, ACVRL1, ADAM28, ADAMTS1, ADAMTS3, ADAMTS6, ADAMTS9, ADGRE5, ADGRF1, ADGRF4, ADGRL4, ADORA3, ADRA1A, ADRB3, AGBL4, AGR2, AGXT2, AHSP, AICDA, AIPL1, AK9, AKAP19, AKR1D1, ALDH3B2, ALOX12, ALOX5AP, AMER2, AMH, AMHR2, AMOT, ANKRD1, ANKRD22, ANKRD31, ANTKMT, ANTXR2, AOC3, APBB1IP, APOBR, APOD, APOL4, APOLD1, AQP10, AQP8, ARHGDIB, ARHGEF15, ARHGEF26, ARHGEF35, ARHGEF38, ARL2BP, ARRDC3, ART4, ASB12, ASB15, ASB16, ASCL2, ASCL4, ASIC4, ASXL3, ATG4A, ATL1, ATOH7, ATP10B, ATP23, ATP6V0A4, ATP6V0D2, ATP8A2, ATP8B4, B3GALNT1, B3GALT1, BAALC, BACC1, BCL2, BCL2L15, BCL6B, BICC1, BMP10, BMPER, BMPR1B, BOC, BRICD5, BRINP2, BTBD19, BTK, BTNL8, C11orf96, C19orf18, C1orf105, C20orf204, C2orf66, C2orf78, C5AR2, C6orf58, C8orf34, CA10, CALCRL, CALR3, CAMK1G, CAPN8, CARD9, CASP14, CASQ2, CASZ1, CATIP, CATSPERE, CCDC144A, CCDC146, CCDC177, CCDC178, CCDC188, CCDC194, CCDC3, CCDC33, CCDC57, CCDC89, CCDC92, CCKAR, CCR1, CCR9, CCRL2, CCZ1, CD24, CD300A, CD300C, CD300E, CD300LG, CD34, CD82, CD93, CDC20B, CDH13, CDH26, CDH5, CEND1, CEP126, CFAP119, CFAP161, CFAP184, CFAP410, CFAP44, CFAP47, CFAP65, CHADL, CHI3L2, CHRNB2, CHST8, CKLF-CMTM1, CKMT1A, CKMT1B, CLBA1, CLC, CLDN10, CLDN18, CLDN2, CLDN5, CLEC11A, CLEC14A, CLEC1A, CLEC1B, CLSTN2, CMTM5, CNTNAP4, COL15A1, COL16A1, COL2A1, COL6A6, COLEC10, COLEC11, COLGALT2, CPE, CPEB2, CPNE4, CPTP, CREB5, CRH, CRLS1, CRPPA, CRYBA1, CRYBB2, CSF2RB, CSRP1, CTSS, CX3CR1, CXCL2, CXCR2, CXXC4, CYP1B1, CYP26C1, CYP2C18, CYP2C8, CYP2C9, CYP39A1, CYP7B1, CYSLTR1, DAB1, DACH1, DAPP1, DCDC1, DCDC2B, DCTN3, DCX, DDC, DDIT4L, DENND5B, DENND6B, DGKI, DIO2, DIPK1B, DIPK2B, DIRAS2, DIRAS3, DLL4, DLX3, DLX5, DLX6, DMBX1, DMRT1, DNAAF6, DNAH2, DNAH5, DNAH6, DNAI3, DNAI4, DNAI7, DNASE1L3, DNTT, DOK6, DPEP2, DPY19L2, DRP2, DUSP5, DUSP6, DYNC1I1, DYNLT5, DYSF, EBF1, ECSCR, EDN1, EDNRB, EFCC1, EFNB2, EHF, ELAPOR1, ELF5, ELMO1, EMC10, EMCN, EPAS1, EPHB2, EPHB3, EPN3, EPO, EPPIN, ERG, ERICH5, ERP27, ESAM, ETNPPL, EXOC3L1, EXTL1, EYA1, EYA2, F13A1, F2RL2, F2RL3, FABP1, FAM110B, FAM110D, FAM135B, FAM151A, FAM151B, FAM156B, FAM162B, FAM180A, FAM222A, FAM228B, FAM241A, FAM43A, FAM89B, FAS, FAT2, FAT3, FBN1, FBXL22, FBXW10B, FCER1A, FCGR3A, FCN3, FCRLB, FDFT1, FER1L6, FERMT1, FERMT3, FEV, FEZF2, FFAR4, FGF10, FGF8, FGFBP3, FIBIN, FLACC1, FLI1, FLII, FNIP2, FOXE3, FOXF2, FOXG1, FOXI3, FREM1, FRK, FRMD7, FRMPD2, FRMPD3, FSIP2, FYB2, GABRR2, GAD2, GALNT15, GALNT5, GALP, GALR1, GAP43, GARIN1A, GAS2, GASK1B, GATA2, GBP4, GBP5, GBP7, GC, GCOM1, GDAP1, GDF2, GDF6, GGACT, GGTA1, GIMAP1, GIMAP2, GIMAP4, GIMAP5, GIMAP6, GIMAP7, GIMAP8, GJA4, GJB1, GJC3, GLP2R, GLS2, GLYATL1B, GMFG, GMPR, GNG11, GNG8, GP2, GP9, GPD1, GPIHBP1, GPR162, GPR183, GPR19, GPR4, GPR68, GPR85, GPRC5C, GRM1, GRM3, GSTA2, GTF2H2C, H1-10, HACD1, HAL, HAPLN1, HCAR1, HCRT, HEY1, HGSNAT, HLX, HMCN1, HMGCS2, HMX2, HMX3, HOGA1, HOXB1, HOXC13, HPR, HPX, HSPB1, HTR1E, ICAM2, ID4, IDNK, IFI16, IL16, IL18, IL1R2, IL1RAPL1, IL25, IL33R, IMPG2, INKA1, INKA2, INO80B, INSYN2B, INTS6L, IQCN, IRX3, IRX5, ISL1, ISLR2, ITGA10, ITGB1BP2, ITIH6, ITPR1, JAG1, JOSD2, KALRN, KANK1, KASH5, KCNAB1, KCNC3, KCNH4, KCNJ13, KCNJ2, KCNK3, KCNMB1, KCNV2, KDM4A, KIAA0319, KL, KLF2, KLHDC7B, KLHL10, KLHL33, KLHL6, KRT1, KRT15, KRT16, KRT19, KRT222, KRT7, KRT77, KRT8, KRT80, KRTAP10-2, KSR2, KY, LCA5L, LCP1, LCP2, LEKR1, LHFPL3, LHX5, LIME1, LIX1, LMO1, LMO2, LMX1B, LOC112267897, LOC112694756, LOC122319436, LONRF3, LOXL1, LPAR3, LPAR6, LPIN3, LRAT, LRP2, LRRC31, LRRC4, LRRC63, LRRIQ1, LRRK2, LRRN2, LRRN4, LRRTM1, LRTM1, LTBP1, LTK, LYG2, LYL1, LYPD2, LYPD6B, MAB21L3, MACROH2A1, MAFB, MAGED4, MAL, MAMDC4, MAML3, MAP1A, MARCHF11, MBOAT4, MCRIP1, MDFI, MDK, MECOM, MEF2C, MEI1, MEIG1, MEIS1, METRN, MFNG, MGAT2, MICAL2, MINAR1, MLC1, MMP15, MMP19, MOGAT2, MOV10L1, MPPED2, MRC1, MSR1, MSRA, MTCL3, MUC19, MVB12B, MXD3, MXD4, MYB, MYCT1, MYF6, MYG1, MYL1, MYL3, MYL4, MYL5, MYL9, MYLK4, MYO15B, MYO1E, MYO7A, MYOCD, MYOF, NAALADL2, NAV1, NAV3, NCF2, NCKAP5, NDUFA11, NEFL, NEK11, NHERF2, NHS, NIBAN1, NICOL1, NIPAL4, NIPSNAP3A, NKX2-3, NKX2-6, NKX3-1, NLGN4Y, NLRP1, NME5, NNMT, NOL4, NOS3, NOVA2, NPAS4, NPIPB12, NPPC, NPTX1, NPY, NT5E, NTF4, NTRK1, NUDT3, NUTM2A, NUTM2D, NXF3, OAS2, OCSTAMP, OIT3, OLFML1, OLFML2B, OLFML3, OLIG3, OR4E1, OR52N2, OR8A1, OR8G5, OSCP1, OTC, OTX1, P2RX6, PABPN1, PAK3, PANX2, PARP15, PAX1, PAX3, PAX9, PCDH12, PCDH7, PCDHAC1, PCDHGA4, PCDHGA5, PCDHGA6, PCDHGB1, PCDHGB3, PDE11A, PDE1B, PDGFRA, PDLIM7, PDX1, PDYN, PECAM1, PEX39, PFN4, PGA5, PGLYRP3, PGLYRP4, PGR, PHC2, PHF1, PI16, PIGQ, PIK3C2G, PIK3CG, PIK3R1, PIWIL3, PKDCC, PKIA, PKP1, PLA2G4F, PLB1, PLCD4, PLD5, PLEK2, PLEKHA6, PLEKHG1, PLPPR4, PLSCR5, PLVAP, PMFBP1, PNMA8C, POLR3E, POU3F2, PPARGC1A, PPIAL4A, PPIAL4G, PPP1R16B, PRDM1, PRDM8, PRKAG2, PRKCE, PRL, PRND, PRODH2, PROS1, PRPH2, PRR22, PRR29, PRRX2, PRSS23, PRTG, PSAPL1, PSCA, PSD4, PTCHD4, PTCRA, PTGES3L, PTGFR, PTGIR, PTGS2, PTH2, PTH2R, PTPN20, PTPRN, PWP2, PXDNL, PYGL, QRFP, RAB3C, RADIL, RARB, RASEF, RASGRF1, RASGRP3, RBBP8NL, RBP2, RCSD1, RDH5, RERG, RFTN1, RFTN2, RGL1, RGS8, RHEX, RHOJ, RNF144B, ROGDI, ROPN1L, RP1, RPEL1, RSAD2, RSPH4A, RTL5, RTL8B, S100A3, S100A7, S100A8, S100Z, SACK1C, SAMD14, SAMD15, SCGB3A1, SCGN, SCHIP1, SCML4, SCN7A, SCN9A, SCNN1B, SCNN1G, SDSL, SELE, SELL, SEMG1, SERPINA7, SERTM1, SERTM2, SETBP1, SEZ6, SGCZ, SH2D3C, SH2D4B, SH3RF2, SH3TC2, SHE, SIAH3, SIGLEC12, SIGLEC15, SIRPB1, SIRPB2, SIX1, SIX2, SIX3, SIX5, SKIDA1, SLA, SLC12A1, SLC12A3, SLC14A1, SLC16A12, SLC17A8, SLC18A1, SLC18A2, SLC1A4, SLC22A25, SLC22A6, SLC25A21, SLC25A45, SLC26A1, SLC34A2, SLC35G3, SLC38A10, SLC41A2, SLC47A1, SLC5A10, SLC5A4, SLC6A19, SLC6A20, SLC7A14, SLC9A9, SLC9C2, SLCO4A1, SLCO4C1, SLIT2, SLITRK1, SLITRK3, SMIM17, SMIM2, SMIM22, SMIM32, SMLR1, SMOC1, SMTNL1, SMYD1, SNTG1, SNTN, SNURF, SOAT2, SOD3, SOST, SOX18, SOX21, SOX5, SOX7, SP6, SPAAR, SPACA3, SPAG17, SPAG6, SPAM1, SPATA22, SPATA9, SPEF2, SPINK4, SPMAP2L, SPMIP9, SPN, SPNS2, SPNS3, SPTBN5, SPTLC3, SPTSSB, SQSTM1, SRGN, ST6GALNAC5, ST8SIA2, STAC, STAP2, STARD8, STEAP3, STRA6, STS, SVIL, SYK, SYNE1, SYNE3, SYNPR, SYT2, TAC1, TACR1, TACR2, TAF7L, TAFA4, TAGLN, TAL1, TAS1R3, TAS2R1, TBX1, TBXA2R, TBXAS1, TCERG1L, TCIM, TDRD10, TDRD15, TDRKH, TECTA, TENT5A, TEX22, TEX38, TFAP2A, TFPI, TFPI2, TGFB3, THBS1, THBS3, THEM6, THPO, THRB, THSD1, THSD7B, THY1, TIE1, TINAG, TKTL1, TLR4, TLX1, TM4SF18, TMC5, TMC8, TMDD1, TMEM100, TMEM132E, TMEM144, TMEM154, TMEM160, TMEM175, TMEM178B, TMEM204, TMEM229A, TMEM252, TMEM273, TMEM72, TMIGD3, TMPRSS11F, TMPRSS13, TMPRSS4, TNC, TNFAIP3, TNFRSF13B, TNFRSF1B, TNFSF14, TNFSF4, TNFSF8, TNNC1, TNR, TNS2, TPGS1, TPH1, TPM2, TPSG1, TRHDE, TRIL, TRIM25, TRIM67, TRIM9, TRIML1, TRIML2, TRPV6, TSPAN18, TSPAN32, TTLL10, TTLL8, TUBAL3, TXK, TYROBP, UCN2, UCP1, UGT2B11, UGT2B7, ULBP1, UNC5CL, UNC80, UPK2, UTS2B, VAX1, VGF, VGLL2, VIP, VMO1, VPS37B, VSTM5, VTCN1, WARS1, WFDC13, WFDC3, WFDC8, WFIKKN1, WLS, WNT1, WNT10B, WNT2B, WNT7B, WNT8B, XKR9, ZAR1L, ZBTB7C, ZDHHC23, ZEB2, ZFHX2, ZFHX4, ZMAT4, ZNF107, ZNF358, ZNF385D, ZNF428, ZNF491, ZNF497, ZNF524, ZNF575, ZNF709, ZNF729, ZNF804A, ZSCAN1
